Gene lists read by software from the paper's tables and supplementary files (Rummagene). Names were converted to human gene symbols, whatever the organism studied; row order is not kept.

Genes (45): PBX4 EBF1 FBXL17 FMN1 NTAQ1 ATP13A1 GCKR APOE ARHGAP32 GATAD2A AKNA NECTIN2 ANO4 FAM107B STAB2 GNPTAB GSE1 IMMP2L TM6SF2 GCLC ZNF512 HSD17B13 CELA3B SETD2 ZNF101 NPAS3 MYO9A CARMIL1 SUGP1 CNN1 GTSF1 SAMM50 COMMD1 RBFOX1 BORCS8-MEF2B APOC1 HAPLN4 MTARC1 TOMM40 SPATA31H1 MAU2 PAX8 PNPLA3 ZNF100 GMIP
Column: ADVS-12-e10527-s001.docx-1-Linear_closest_gene

Paper: PMC12412496
